Paper: PMC8635240 (part 2 of 2)
Source: Rummagene, which extracts columns of genes from supplementary tables. Genes are given as human symbols even where the study used another organism, and not in the table's order.

Column: DataSheet2.xlsx-KEGG-CTNNB1
Caption: Click here for additional data file
Genes (17): APC, AREG, BAX, DCC, EGF, EREG, GALNT12, KRAS, MLH1, MSH2, MSH3, MSH6, SMAD2, SMAD4, TGFA, TGFBR2, TP53

Column: DataSheet2.xlsx-OMIM-Unnamed_7
Caption: Click here for additional data file
Genes (179): ABCC2, AKT1, ANTXR1, APC, ARHGEF12, ARL11, ATG2B, ATG5, ATG9B, AXIN1, AXIN2, BAX, BBC3, BRAF, BRCA1, BRCA2, BTRC, BUB1, BUB1B, BUB3, CASP8, CCND1, CD248, CDCP1, CDH1, CDK8, CDX2, CEACAM1, CEACAM5, CHD7, CHFR, CLDN1, CRACD, CREB5, CTNNB1, CXCL10, DCC, DDX46, DICER1, DLC1, DNMT3B, EGFR, EP300, EPCAM, EPHB1, EPHB2, EXO1, FANCA, FAT1, FBXW7, FGFR2, FGFR3, FLCN, FMR1, GALNT12, GSTM1, HDAC2, HSPH1, IGF1, IGF2, IGF2BP1, IHH, IL17A, IL23A, JAG1, KRAS, LAMB4, LEMD1, LGALS4, LGR5, LRATD1, LTBP4, MACC1, MBD4, MCC, MEX3C, MFAP3L, MLH1, MLH3, MSH2, MSH3, MSH6, MT-CO1, MT-CO2, MT-CYB, MT-ND1, MT-ND4L, MTHFR, MUC12, MUTYH, MYC, MYH11, NAT1, NAT2, NEO1, NLRC3, NTHL1, NTN1, PDCD4, PDGFRL, PIGN, PIK3CA, PIK3CG, PKHD1, PLA2G2A, PLA2G3, PMS1, PMS2, POLD1, POLE, POLI, POLR2A, POU2AF3, PPARD, PPARG, PRDM2, PRR15, PTEN, PTGS2, PTP4A3, PTPN13, PTPN14, PTPN3, PTPRF, PTPRG, PTPRH, PTPRK, PTPRT, RAD51C, RAD54B, RAD54L, REG4, RNF26, RNF43, RPA1, RPL21, RPL27A, RPL28, RPL5, RPRM, RPS10, RPS20, RPS29, RPS5, RPS9, RSPO2, S100A11, SEZ6L, SFN, SFRP1, SIRT6, SMAD2, SMAD3, SMAD4, SMAD7, SMYD3, ST13, ST6GALNAC1, STING1, SULT1A1, TARBP2, TCF7L2, TGFBR2, TIPE3, TLR2, TLR4, TMEFF2, TMEM8B, TMEM9, TNFSF10, TP53, TSPO, TYMS, VDR, VTI1A, XRRA1, ZKSCAN3, ZNF516, ZNF768

Column: DataSheet2.xlsx-DrugBank-Gene_Symbol
Caption: Click here for additional data file
Genes (379): ABCB1, ABCB6, ABCC1, ABCC2, ABCC4, ABCC5, ABCC6, ABCG1, ABCG2, ACHE, ACKR3, ACTA2, ACTB, ACTG2, ADAMTS1, ADCY4, ADM, AGT, AHR, AKAP12, AKR1C3, AKT1, ALB, ALDH1A1, ALDH3A2, ALOX5, ALPL, ANGPTL4, ANXA1, ANXA3, ANXA4, APAF1, APC, APP, AQP1, AQP9, AR, ATF3, ATF4, ATP7A, AURKA, BAD, BAK1, BAX, BCL2, BCL2L1, BDKRB2, BDNF, BID, BIRC2, BIRC3, BIRC5, BRCA1, BUB1, BUB1B, CASP1, CASP3, CASP6, CASP7, CASP8, CASP9, CAT, CAV1, CBR3, CCL2, CCN1, CCN2, CCNA2, CCNB1, CCNB2, CCND1, CCND2, CCNE1, CCNF, CCNG1, CD274, CD40, CD44, CDA, CDC25C, CDH1, CDH5, CDK1, CDK2, CDK4, CDKN1A, CDKN1B, CDKN1C, CDKN2A, CEBPB, CFLAR, CHEK1, CHEK2, CKS2, CLCN3, COL12A1, COL1A1, COL1A2, COL2A1, COL3A1, COL4A2, COL5A1, COL5A2, CP, CPT1A, CRYAB, CSF1, CSF2, CTNNB1, CTSB, CXCL1, CXCL10, CXCL12, CXCL2, CXCL8, CYFIP2, CYP1A1, CYP1A2, CYP1B1, CYP2E1, CYP2S1, CYP3A4, DCN, DDIT3, DDIT4, DES, DLK1, DNMT1, DPYD, DUSP1, DUSP6, EDN1, EEF1A1, EFEMP1, EGF, EGFR, EGR1, EIF2AK3, EIF2S1, EIF4EBP1, EP300, EPHX1, ERBB2, ERBB3, ERBB4, ERCC1, EREG, ESR1, ETS1, F2R, FAS, FASLG, FGF2, FLT1, FMOD, FN1, FOS, FOSL1, FOXA2, FOXO3, FXYD3, FYN, G0S2, G6PC1, GADD45A, GAST, GCLC, GCLM, GDF15, GJA1, GNE, GPT, GPX1, GPX2, GPX3, GSK3B, GSR, GSS, GSTA3, GSTA4, GSTP1, GSTT1, H2AX, HBA1, HBB, HES1, HIF1A, HMOX1, HRAS, HSPA1A, HSPA2, HSPA5, HSPA8, HSPB1, HSPE1, ICAM1, ID1, ID2, ID3, IFNAR2, IFNG, IGF1, IGF1R, IGFBP2, IGFBP4, IGFBP6, IHH, IKBKB, IL10, IL12B, IL18, IL1A, IL1B, IL1RN, IL2, IL4, IL6, IL6ST, IMPDH2, INSIG1, ISG15, ITGB2, JUN, JUNB, KEAP1, KIT, KITLG, KRAS, L1CAM, LAMC1, LCN2, LDHB, LEP, LGR4, MAP2K1, MAP2K2, MAPK1, MAPK14, MAPK3, MCL1, MCM2, MCM6, MCM7, MDK, MDM2, MELK, MGMT, MGP, MKI67, MLH1, MME, MMP12, MMP2, MMP3, MMP7, MMP9, MPO, MSH2, MT2A, MTOR, MYC, NANOG, NAT2, NEK2, NFE2L2, NFKB1, NFKBIA, NOS2, NOS3, NPM1, NQO1, NR1I2, NR3C1, NR5A2, NRP1, NT5E, NTS, PARP1, PAX6, PCLAF, PCNA, PDIA4, PF4, PGR, PHLDA3, PLA2G4A, PLAT, PLAU, PLK2, PLOD2, PMAIP1, POR, PPARA, PPARG, PPP1R15A, PRC1, PRKCA, PRKCB, PROC, PTEN, PTGES, PTGR1, PTGS1, PTGS2, RAD23B, RAF1, RAMP1, RB1, RBP1, RELA, RHOA, RPS6, RRM2, RRM2B, SAA1, SAT1, SCD, SCNN1A, SERPINB5, SERPINE1, SLC16A1, SLC22A1, SLC22A8, SLC2A1, SLC2A2, SLC2A3, SLC47A1, SLC5A1, SLCO2B1, SMOX, SOD1, SOD2, SOX9, SP1, SPARC, SPHK1, SQSTM1, SRC, STAT1, STAT3, SULT1A1, TAGLN, TAP1, TCF19, TFF1, TFRC, TGFA, TGFB1, THBS1, TIMP1, TIMP2, TIMP3, TK1, TLR4, TNF, TNFRSF10B, TNFRSF11B, TNFRSF1A, TNFSF10, TOP2A, TP53, TP53I3, TPMT, TRIB3, TXNRD1, TYMS, UBE2C, UBE2T, UCK2, UGDH, UGT1A1, VAV3, VCAM1, VEGFA, VEGFC, VIM, XBP1, XIAP, XRCC1

Column: DataSheet2.xlsx-GeneCards-Gene_Symbol
Caption: Click here for additional data file
Genes (542): ABCA1, ABCB1, ABCC1, ABCC2, ABCG2, ADIPOQ, AHR, AKT1, AKT2, AKT3, ALB, ALK, ALOX12, AMACR, ANXA2, ANXA5, APC, APEX1, APOB, AR, ARAF, AREG, ARID1A, ATM, AURKA, AXIN1, AXIN2, BAD, BAK1, BAP1, BARD1, BAX, BBC3, BCL10, BCL2, BCL2L1, BCL2L11, BECN1, BIRC3, BIRC5, BMI1, BMP2, BMP4, BMP6, BMPR1A, BRAF, BRCA1, BRCA2, BRIP1, BUB1, BUB1B, CA9, CALR, CASP2, CASP3, CASP7, CASP8, CASP9, CASR, CAV1, CCKBR, CCNA2, CCNB1, CCND1, CCND2, CCND3, CCNE1, CCR6, CD24, CD274, CD4, CD44, CD46, CD82, CDC25C, CDC42, CDH1, CDH2, CDK1, CDK2, CDK4, CDK6, CDKN1A, CDKN1B, CDKN2A, CDKN2B, CDKN3, CDX1, CDX2, CEACAM1, CEACAM3, CEACAM5, CEACAM6, CEACAM7, CFLAR, CHEK1, CHEK2, CHGA, COMT, COX5A, CREB1, CREBBP, CRP, CTNNA1, CTNNB1, CTNND1, CTSB, CTSD, CXCL1, CXCL12, CXCL8, CXCR2, CXCR4, CYCS, CYP17A1, CYP19A1, CYP1A1, CYP1A2, CYP1B1, CYP24A1, CYP2E1, CYP3A4, DAPK1, DCC, DDIT3, DHFR, DIABLO, DICER1, DKK1, DLC1, DNMT1, DNMT3A, DNMT3B, DPYD, DVL1, E2F1, E2F4, EGF, EGFR, EGR1, ELAVL1, ENG, ENO2, EP300, EPCAM, EPHA2, EPHA3, EPHB2, EPHB6, EPHX1, ERBB2, ERBB3, ERBB4, ERCC1, ERCC2, ERCC6, EREG, ESR1, ESR2, ETS1, EXO1, EZH2, EZR, F2, FADD, FAS, FASLG, FASN, FBXW7, FGF2, FGFR1, FGFR2, FGFR3, FH, FHIT, FLCN, FLT1, FLT4, FN1, FOLH1, FOS, FOSL1, FOXM1, FOXO1, FOXO3, FOXP3, FSCN1, FZD4, FZD6, FZD7, GADD45A, GALNT12, GAPDH, GAST, GDF15, GLI1, GLI3, GNAS, GRB2, GREM1, GRP, GRPR, GSK3B, GSTM1, GSTP1, GSTT1, GUSB, H2AC18, H2AX, HDAC1, HDAC2, HDAC9, HDC, HGF, HIF1A, HLA-A, HLA-B, HLA-DRB1, HMGA2, HMGB1, HNF4A, HOXB13, HPGD, HPRT1, HRAS, HSP90AA1, HSPA5, HSPB1, ICAM1, IDH1, IFI27, IFNA1, IFNA2, IFNG, IGF1, IGF1R, IGF2, IGF2R, IGFBP2, IGFBP3, IL10, IL13, IL17A, IL1B, IL1RN, IL2, IL4, IL6, IL6R, ILK, INS, IRS1, ITGA2, ITGB1, ITGB4, JAK1, JAK2, JUN, KDR, KEAP1, KIT, KLF4, KLF5, KLF6, KLK3, KLLN, KMT2C, KRAS, KRT14, KRT18, KRT19, KRT20, KRT7, KRT8, LAMC2, LASP1, LEF1, LEP, LGALS1, LGALS3, LGALS3BP, LIG4, LOX, LRP5, LRP6, MACC1, MAP2K1, MAP2K2, MAP2K4, MAP2K5, MAPK1, MAPK14, MAPK3, MAPK8, MAPK9, MCC, MCL1, MDM2, MELK, MEN1, MET, MGMT, MKI67, MLH1, MLH3, MMP1, MMP11, MMP13, MMP14, MMP2, MMP3, MMP7, MMP9, MPO, MRE11, MSH2, MSH3, MSH6, MT-CO1, MT-CO2, MT-CYB, MTA1, MTHFR, MTOR, MTR, MUC1, MUC12, MUC16, MUC2, MUC4, MUC5AC, MUC6, MUTYH, MYC, MYCN, NAT1, NAT2, NBN, NCOA3, NF1, NF2, NFE2L2, NFKB1, NFKBIA, NKX2-1, NME1, NOD2, NOS2, NOTCH1, NQO1, NRAS, NRP1, NTRK1, NTRK2, NTRK3, ODC1, OGG1, P2RX7, PALB2, PARP1, PCNA, PDCD1, PDCD4, PDGFD, PDGFRA, PDGFRB, PDGFRL, PDPN, PECAM1, PGR, PIK3CA, PIK3CB, PIK3CG, PIK3R1, PIK3R2, PIK3R3, PKM, PLA2G2A, PLAU, PLAUR, PLG, PLK1, PMS1, PMS2, POLD1, POLE, POU2AF3, PPARD, PPARG, PPP2R1B, PRKAR1A, PRKCA, PRKD1, PROM1, PROS1, PRSS1, PSG2, PTCH1, PTEN, PTGER4, PTGS1, PTGS2, PTK2, PTPA, PTPN11, PTPN12, PTPRJ, PTPRT, PTTG1, PXN, RAC1, RAD50, RAD51, RAD51C, RAD51D, RAD54B, RAF1, RARB, RASSF1, RB1, RECK, RELA, RET, RHO, RHOA, RNASEL, RNF43, ROS1, RPS6KB1, RUNX3, S100A4, SDHB, SDHC, SDHD, SELE, SEMA4A, SERPINB2, SERPINB5, SERPINE1, SETD2, SFRP1, SIRT1, SLC29A1, SLC2A1, SMAD2, SMAD3, SMAD4, SMAD7, SMARCA4, SNAI1, SNAI2, SOCS1, SOX2, SOX9, SP1, SPP1, SRC, STAT1, STAT3, STK11, SUFU, SULT1A1, TBX1, TCF3, TCF4, TCF7, TCF7L1, TCF7L2, TCOF1, TEK, TERT, TG, TGFA, TGFB1, TGFB2, TGFB3, TGFBR1, TGFBR2, TGM2, THBS1, TIAM1, TIMP1, TIMP2, TIMP3, TKT, TLR2, TLR3, TLR4, TLR5, TLR9, TMEFF2, TNF, TNFRSF10A, TNFRSF10B, TNFRSF1A, TNFSF10, TOP1, TOP2A, TP53, TP63, TP73, TPX2, TRIM28, TSC1, TSC2, TUG1, TWIST1, TXN, TYMP, TYMS, U2AF1, UGT1A1, UHRF1, UMPS, VDR, VEGFA, VEGFC, VEGFD, VHL, VIM, VWF, WIF1, WNT1, WNT2, WNT2B, WNT3, WNT3A, WNT5A, WNT6, WNT8B, WRN, WT1, XIAP, XPC, XRCC1, XRCC2, XRCC3, XRCC5, XRCC6, YAP1, ZEB1, ZEB2

Column: DataSheet2.xlsx-DRAR-CPI-Gene
Caption: Click here for additional data file
Genes (284): AASDHPPT, ABO, ACAT1, ACE, ACE2, ACP3, ADAM33, ADH1A, ADH1C, ADH5, AGXT, AHCY, AKR1C1, AKR1C2, AKR1C3, AKT1, AKT2, ALDH2, ALPP, AMD1, ANG, ANXA3, ANXA5, APAF1, APRT, ARG1, ARNT, ASS1, B4GALT1, BCAT2, BCHE, BCKDHA, BHMT, BLVRB, BMP2, BMP7, C1R, C1S, CA1, CA12, CA2, CA3, CA4, CASP1, CASP3, CASP7, CASP8, CBR3, CBS, CD1A, CD2, CD44, CD81, CDA, CETP, CFTR, CHEK1, CKB, CLIC4, CLK1, CLK3, CMA1, COMT, CRABP2, CRAT, CRYZ, CSF2RB, CSK, CSNK1G2, CSNK2A1, CTSB, CTSD, CTSG, CX3CL1, CYB5R3, DAPK1, DHFR, DPEP1, DPP4, EGFR, EPHA2, ERI1, ESR1, ESRRA, ESRRG, F10, F13A1, F2, F7, F9, FABP4, FABP7, FBP1, FCER1A, FGFR2, FKBP1A, FKBP1B, FOLH1, G6PD, GALE, GAPDH, GATM, GC, GLA, GLO1, GLTP, GM2A, GMPR2, GNMT, GSK3B, GSR, GSS, GSTA1, GSTA3, GSTM1, GSTM2, GSTM4, GSTO1, GSTP1, GSTT1, GSTT2, GSTZ1, HADH, HDAC4, HDAC7, HDAC8, HEXA, HGF, HINT1, HMGCR, HMOX1, HNMT, HPN, HPRT1, HRAS, HSD11B1, HSD17B1, HSD17B10, HSD17B4, HSP90AA1, ICAM2, IGF1R, IGFBP1, IL10, IL4, IMPA2, IMPDH1, IMPDH2, INSR, ITGA1, ITGAL, ITPA, JAK2, JAK3, KCNAB2, KIF11, KLKB1, KYAT1, LCN2, LDHA, LDHB, LGALS3, LGALS4, LGALS7, LILRB1, LIMS1, LTA4H, MADCAM1, MAOB, MAPK1, MAPK10, MAPK14, MAPK8, MAPKAPK2, MASP2, MDH2, ME2, METAP1, METAP2, MGMT, MIF, MKNK2, MME, MMP1, MMP3, MMP7, MMP8, MPG, MTAP, MTHFD1, NAT2, NEU2, NOS2, NQO2, NR1H2, NR1H4, NR1I2, NR1I3, NR3C1, NR5A1, NTRK1, NTRK2, NTRK3, OAT, ODC1, OTC, PADI4, PAH, PAK1, PAK6, PARP1, PCTP, PDE4A, PDE4B, PDE4D, PDE5A, PDHB, PDPK1, PGR, PIK3R1, PIN1, PLA2G2A, PLAU, PLG, PLK1, PNP, PNPO, PON1, POR, PPARA, PPARD, PPARG, PPIB, PRDX2, PREP, PRKACA, PROC, PROCR, PTPN1, PYGL, PYGM, QDPR, RAC1, RAC2, RARA, RBP2, REN, RFK, RGS17, RHOA, RPS6KA1, RXRA, RXRB, S100A9, SELE, SENP1, SERPINA1, SERPINE1, SHBG, SHMT1, SOD1, SORD, SRC, SULT2A1, SYK, TAT, TK1, TNFRSF1A, TNK2, TNNC1, TOP2A, TPH1, TPI1, TRAF2, TREM1, TTPA, TTR, TXN, TXNRD1, TYMS, USP14, USP7, VDR, YWHAZ

Column: DataSheet2.xlsx-SwissTargetPrediction-Common_name
Caption: Click here for additional data file
Genes (96): ALK, ALOX15, APP, AR, ATP12A, AVPR1A, AVPR2, BACE2, BCL2, BRD2, BRD3, BRD4, C5AR1, CA1, CA2, CCKBR, CCR1, CCR5, CDC25A, CES2, CHRM1, CHRM3, CHRM4, CHRM5, CNR1, CNR2, CRHR1, CSF1R, CTSD, CTSS, CYP17A1, CYP19A1, CYP2C9, CYP3A4, CYP51A1, EPHX2, ESR1, ESR2, F2, F2R, GC, GCGR, GLRA1, GRM5, HMGCR, ICMT, IGF1R, KCNA5, KCNH2, KDR, KIF11, KIT, LYPLA1, LYPLA2, MDM2, MGLL, MTNR1A, MTNR1B, NPC1L1, NPY2R, NPY5R, NR1H3, NR1I2, NR3C1, OPRK1, OPRM1, OXTR, P2RY1, PABPC1, PDE10A, PDE2A, PDE4A, PDE4B, PDE4C, PER2, PIK3CA, PIK3CB, PIK3CD, PRKCA, PRKCB, PRKCD, PRKCE, PRKCG, PRKCQ, PTPN1, RORC, SLC10A2, SLC6A2, SLC6A9, SRC, SREBF2, TACR1, TBXA2R, TOP2A, TRPV1, VDR

Column: DataSheet2.xlsx-PubChem-Target
Caption: Click here for additional data file
Genes (24): ABCB1, ALOX15, AR, CASP3, CASP7, CYP3A4, EHMT2, ESR1, ESRRA, GLI3, GLRA1, GMNN, HSPB1, IFNG, MAPT, NFE2L2, NR1I2, PGR, PPARG, RORC, SMAD2, SMAD3, TSHR, VDR

Column: DataSheet2.xlsx-PubChem-uniprotGene
Caption: Click here for additional data file
Genes (12): ABCB1, CYP3A4, ESR1, ESRRA, GLRA1, GMNN, HSPB1, IFNG, NFE2L2, RORC, TSHR, VDR

Column: DataSheet2.xlsx-PharmMapper-Unnamed_16
Caption: Click here for additional data file
Genes (37): ACBD7, ADSL, APBA3, ARHGAP11A, ARL2, C1QBP, CAMK4, CDK2, CSDE1, CUL1, DRAP1, EIF4A1, GALM, GLRB, HSD17B4, IQUB, MUC1, NR1D2, NUDT5, PIP4K2C, PRDX6, PRPS1, RAB7A, RANBP2, REPS2, RNF24, RRP8, RUVBL1, SOD2, SUOX, TAF13, THRB, TIMM9, TJP1, TPK1, UAP1, VEGFB
